Paper: PMC9492468
Gene lists read by software from the paper's tables and supplementary files (Rummagene). Names were converted to human gene symbols, whatever the organism studied; row order is not kept.

Column: 12943_2022_1648_MOESM10_ESM.xlsx-markers_ROC_pos-Marker
Caption: specific identity of the microenvironment cells in MM patients (Fig. 2H, I, Supplementary Table **5**)  Additional file 10: Supplementary Table 5. Specific marker genes of BM tumor microenvironment cells in patients with NDMM and RRMM
Genes (497): ADSL, AHCY, AHSP, AIF1, AKR1C3, ALAS2, ALDH1A1, ALYREF, AMD1, AMMECR1, ANKRD28, ANP32B, AP2B1, APEX1, AQP1, ASPM, ATAD2, ATP5F1A, ATP5IF1, ATP5MC1, ATP5MC3, AURKA, AVP, AZU1, BCL11A, BCL7A, BEX1, BEX3, BIRC5, BLVRB, BNIP3L, BRCA1, BUB1, BZW2, C1QBP, C1QTNF4, C21orf58, CA1, CA2, CACYBP, CALHM6, CAT, CBX5, CCDC34, CCDC42, CCDC50, CCNA2, CCNB1, CCNB2, CCT2, CCT4, CCT5, CCT6A, CCT8, CD14, CD36, CD74, CD79A, CD79B, CDC42BPA, CDCA3, CDCA7, CDCA8, CDK1, CDK4, CDK6, CDKN3, CENPF, CENPM, CENPN, CENPU, CENPW, CFD, CFP, CHEK1, CKAP2, CKS1B, CKS2, CLEC11A, CLEC12A, CLEC4C, CLIC3, CLU, CMAS, CMSS1, CNRIP1, COTL1, COX5A, CPA3, CPOX, CRYGD, CST3, CSTA, CTSG, CTSS, CYBB, CYC1, CYTL1, DAB2, DAZAP1, DCTPP1, DEK, DERL3, DHFR, DIAPH3, DKC1, DLGAP5, DNAJC1, DNAJC9, DNASE1L3, DNMT1, DNPH1, DTYMK, DUSP6, DUT, DYNC2I2, E2F3, EBNA1BP2, EEF1B2, EEF2, EGFL7, EIF1AY, EIF2AK1, EIF4EBP1, EIF5A, ELANE, ENOSF1, EPB42, EREG, ESCO2, FABP5, FADS1, FAM111B, FBL, FBXO5, FCER1G, FCGR1A, FCGR3A, FCN1, FECH, FGFBP2, FKBP11, FKBP2, FKBP4, FOS, FRZB, FTH1, GAPDH, GAPT, GAR1, GAS6, GFUS, GGCT, GINS2, GLRX5, GMNN, GNLY, GPR183, GTSE1, GYPA, GYPB, GYPC, GZMB, H1-2, H1-3, H1-4, H1-5, H2AC12, H2AC14, H2AC17, H2AC20, H2AX, H2AZ1, H2AZ2, H4C3, HAUS1, HBA1, HBA2, HBB, HBD, HBM, HDAC2, HEBP1, HELLS, HEMGN, HERPUD1, HK1, HLA-DMA, HLA-DPA1, HLA-DPB1, HLA-DQA1, HLA-DQB1, HLA-DRA, HLA-DRB1, HM13, HMBS, HMGA1, HMGB1, HMGB2, HMGB3, HMGN1, HMGN2, HMMR, HNRNPA1, HNRNPAB, HPRT1, HSP90AA1, HSP90AB1, HSP90B1, HSPA5, HSPB1, HSPD1, HSPE1, HTRA2, ICAM4, IFI30, IFITM3, IGFBP7, IGLL1, IGSF6, IL7R, ILF2, IMMT, IMPDH2, IRF7, IRF8, ISYNA1, ITM2C, JCHAIN, KCNH2, KCTD12, KIF2C, KIF4A, KIFC1, KLF1, KPNA2, KRT18, LAMP5, LDHA, LDHB, LGALS1, LGMN, LIG1, LILRA4, LILRB2, LMNB1, LRRC59, LSM4, LST1, LTB, LYL1, LYZ, MACROH2A1, MAFB, MANF, MAP7, MARCO, MAX, MBOAT2, MCM3, MCM5, MCM7, MED12L, MEST, METAP2, MGLL, MGST1, MGST2, MGST3, MIMS2, MKI67, MLLT3, MMRN1, MNDA, MPC2, MPO, MPP1, MRPL12, MRPL37, MRPL4, MRTO4, MS4A1, MS4A6A, MS4A7, MT-CO3, MT2A, MXD3, MYB, MYC, MYL4, MZB1, NASP, NCAPD3, NCAPG, NEK2, NENF, NFIA, NHP2, NIBAN3, NME1, NME4, NOLC1, NOP56, NPM1, NPM3, NPR3, NPW, NUCKS1, NUCLEOLIN, NUDT1, NUSAP1, OAT, ODC1, OLA1, ORC6, PA2G4, PAICS, PARP1, PBK, PBX1, PCDH9, PCLAF, PCNA, PDIA4, PDIA6, PDLIM1, PEBP1, PECAM1, PHACTR1, PHB1, PILRA, PLBD1, PLD4, POLD2, POLE3, POU2AF1, PPA1, PPA2, PPIA, PPIB, PPM1G, PPP1R14B, PRDX2, PRDX3, PRDX4, PRKDC, PRSS57, PSMC3, PSMG1, PTCRA, PTTG1, QPCT, RAB32, RAN, RANBP1, RETN, RFC2, RFC5, RFESD, RGS2, RHAG, RHCE, RHOBTB3, RIF1, RNASE6, RNASEH2B, RPA3, RPL22L1, RPL26L1, RPL4, RPL7A, RPLP0, RPS2, RPS26, RPS4Y1, RPS5, RPSA, RRM1, RRM2, RRP7A, S100A10, S100A12, S100A6, S100A8, S100A9, SAT1, SEC11C, SERBP1, SERPINA1, SERPINE2, SERPINF1, SERPING1, SET, SGO2, SHD, SIVA1, SLBP, SLC25A3, SLC25A37, SLC25A39, SLC25A5, SLC39A3, SLC40A1, SLC43A1, SLC4A1, SMC1A, SMC2, SMC4, SMIM1, SMIM10, SMS, SNCA, SNRNP25, SNRPA1, SNRPD1, SNRPE, SNRPG, SOCS2, SOX4, SPC24, SPCS2, SPI1, SPIB, SPINK2, SPINT2, SPRY1, SRM, SRP72, SRSF2, SRSF3, SSR3, SSR4, SSRP1, STMN1, STOML2, STRADB, SUB1, TBC1D7, TCF4, TCL1A, TCP1, TEX30, TFDP1, TFDP2, TIMM13, TIMP1, TK1, TLCD4, TMEM14B, TMEM14C, TMEM176B, TMPO, TMSB15A, TNFRSF17, TNFSF10, TOMM40, TOP2A, TPM1, TPM2, TPRKB, TPX2, TRIM28, TSC22D1, TSHZ2, TSPAN13, TTLL12, TUBA1B, TUBA1C, TUBB, TUBB2A, TUBB4B, TUFM, TXN, TXN2, TYMS, TYROBP, UAP1, UBE2C, UBE2J1, UBE2T, UCHL1, UGCG, UHRF1, UROD, UROS, USP14, VBP1, VCAN, VDAC3, VPREB1, VPREB3, VRK1, XBP1, YBX1, YBX3, YWHAE, ZYX

Column: 12943_2022_1648_MOESM8_ESM.xlsx-markers_ROC_pos-Marker
Caption: From scRNA-seq, 64,718 cells were obtained, including 52**3**  Additional file 8: Supplementary Table 3. Specific marker genes of control donor BM cells. BM, bone marrow
Genes (1127): A1BG, AASDHPPT, ABCB10, ABCF1, ABHD14B, ABHD5, ACADM, ACADVL, ACD, ACP1, ACTB, ACTG1, ACTL6A, ADA, ADD2, ADI1, ADSL, AFMID, AHCY, AHSP, AIF1, AK1, AKAP9, AKR1A1, ALAD, ALAS2, ALDH1A1, ALG8, ALOX5AP, AMD1, AMMECR1, ANK1, ANKRD28, ANP32B, ANP32E, AP2A1, AP2M1, APEX1, APOC1, APP, AQP1, ARF4, ARHGDIB, ARHGEF2, ARL2, ARL6IP1, ARMH1, ARPC1B, ARPP21, ARSA, ARV1, ATOX1, ATP5F1A, ATP5F1B, ATP5F1C, ATP5F1E, ATP5IF1, ATP5MC1, ATP5MC2, ATP5MC3, ATP5ME, ATP5MJ, ATP5PF, AZU1, B2M, B4GALT1, BANF1, BANK1, BCAP29, BCL11A, BEX3, BEX4, BIRC5, BLVRB, BOLA3, BRI3BP, BSDC1, BSG, BTF3, BZW2, C11orf58, C12orf57, C12orf75, C1QBP, C1QTNF4, C1orf162, CA1, CA2, CACYBP, CALM2, CALR, CALU, CANX, CAPG, CAPN1, CARHSP1, CAST, CAT, CBR1, CBX5, CCDC28B, CCDC34, CCDC50, CCDC88A, CCL4, CCL5, CCNA2, CCNB1, CCNB1IP1, CCNB2, CCND2, CCNG1, CCT2, CCT3, CCT4, CCT5, CCT6A, CCT7, CCT8, CD14, CD164, CD24, CD247, CD27, CD34, CD36, CD37, CD38, CD3D, CD3E, CD3G, CD4, CD52, CD59, CD68, CD69, CD7, CD72, CD74, CD79A, CD79B, CD82, CD84, CD9, CDC123, CDC20, CDC27, CDCA4, CDCA7, CDK1, CDK2AP1, CDK4, CDK6, CDKN3, CEBPZ, CENPF, CENPH, CENPK, CENPM, CENPN, CENPU, CENPW, CENPX, CEP57, CETN2, CFL1, CFP, CHAC2, CHCHD1, CHCHD2, CHCHD3, CHD4, CIRBP, CISD2, CKAP2, CKS1B, CKS2, CLEC12A, CLEC4C, CLIC3, CLNS1A, CLSPN, CLTA, CMAS, CMC1, CMPK1, CMSS1, CMTM8, CNPY2, CNPY3, CNRIP1, COA4, COMMD6, COPE, COPS3, COPS5, COTL1, COX20, COX5A, CPA3, CPOX, CPSF6, CSDE1, CST3, CST7, CSTA, CSTB, CTNNBL1, CTSC, CTSE, CTSG, CTSS, CTSW, CUTA, CXCL8, CXCR4, CYB561A3, CYBB, CYTH4, CYTL1, DAAM1, DAD1, DARS1, DBNL, DCAF11, DCK, DCTPP1, DDOST, DDX1, DDX21, DDX39A, DEK, DENR, DERL3, DHFR, DHX15, DKC1, DLGAP5, DMTN, DNAJA4, DNAJB11, DNAJB9, DNAJC19, DNAJC3, DNAJC8, DNAJC9, DNM1L, DNMT1, DNPH1, DNTT, DPM2, DPM3, DTYMK, DUSP1, DUSP23, DUSP6, DUT, DYNC2I2, DYNLL1, E2F4, EAF2, EBF1, EBNA1BP2, ECH1, ECHS1, ECI2, ECSIT, EEF1A1, EEF1B2, EEF1E1, EEF1G, EEF2, EGFL7, EID1, EIF1AX, EIF3A, EIF3D, EIF3E, EIF3F, EIF3J, EIF3L, EIF3M, EIF4B, EIF4E, EIF4EBP1, EIF4H, EIF5A, EIF6, ELANE, ELL2, ENO1, ENSA, EPB42, EPOR, ERGIC3, ERH, ERLEC1, ERP29, ESD, ETF1, ETFA, EWSR1, FABP5, FADS2, FAH, FAM3C, FANCF, FBL, FBXO7, FCER1A, FCER1G, FCGRT, FCN1, FCRL5, FCRLA, FDFT1, FDPS, FECH, FEN1, FES, FEZ2, FGFBP2, FGL2, FHL2, FIBP, FKBP11, FKBP2, FKBP3, FMC1, FOS, FOXP1, FTH1, FTL, FUS, FXN, G3BP1, GABARAP, GADD45GIP1, GAPDH, GAPT, GATA1, GBE1, GFI1B, GFUS, GGCT, GHITM, GINS2, GLO1, GLRX, GLRX5, GLUL, GMCL1, GMNN, GMPPB, GNA15, GNAS, GNG7, GNL2, GNL3, GNLY, GOLIM4, GON7, GORASP2, GOT2, GPR183, GRHPR, GRN, GSN, GSTP1, GTF2A2, GTF3C6, GUSB, GYPA, GYPB, GYPC, GYPE, GZMA, GZMB, GZMH, GZMM, H1-0, H1-2, H2AZ1, H2AZ2, H3-3A, H3-3B, H4C3, HACD1, HADHA, HAGH, HAT1, HAX1, HBA1, HBA2, HBB, HBD, HBM, HBQ1, HCST, HDAC2, HDGF, HDLBP, HEBP1, HEMGN, HERPUD1, HIGD1A, HINT1, HK1, HLA-A, HLA-B, HLA-C, HLA-DMA, HLA-DPA1, HLA-DPB1, HLA-DQA1, HLA-DQA2, HLA-DQB1, HLA-DRA, HLA-DRB1, HLA-DRB5, HM13, HMBS, HMGA1, HMGB1, HMGB2, HMGB3, HMGN1, HMGN2, HMGN3, HMGN5, HNRNPA0, HNRNPA1, HNRNPA1L3, HNRNPA2B1, HNRNPA3, HNRNPAB, HNRNPD, HNRNPK, HNRNPM, HNRNPR, HOPX, HPRT1, HSD17B10, HSD17B8, HSP90AA1, HSP90AB1, HSP90B1, HSPA5, HSPA8, HSPA9, HSPB1, HSPD1, HSPE1, HTRA2, ICAM4, IDH2, IFI27, IFI30, IFITM1, IFITM2, IFITM3, IFT25, IGLL1, IGLL5, IL32, IL3RA, IL7R, ILF2, ILF3, IMPDH2, INKA1, IRF7, IRF8, ISG20, ISOC2, ISYNA1, ITGA2B, ITGB3BP, ITM2C, JAML, JCHAIN, KARS1, KCNH2, KDELR1, KDELR2, KEL, KHDRBS1, KIF20B, KIF22, KLF1, KLHDC3, KLRD1, KLRF1, KPNA2, KRTCAP2, LAGE3, LAIR1, LAPTM5, LARP1, LARS1, LAT2, LBR, LDHA, LDHB, LEPROT, LGALS1, LGALS2, LILRA4, LILRB4, LMAN1, LMAN2, LRPPRC, LRRC75A, LSM2, LSM3, LSM5, LSM7, LSP1, LST1, LTB, LUC7L3, LXN, LY96, LYPLA1, LYRM4, LYZ, MACROH2A1, MAD2L1, MAD2L2, MANF, MAP1A, MAPKAPK2, MAT2A, MCM3, MCM4, MCM5, MCM7, MDH2, MDK, MDM4, MEF2C, MEI1, MEST, METAP2, METTL26, MGST1, MGST3, MIF, MIMS2, MINPP1, MKI67, MLF2, MLLT3, MNDA, MORF4L2, MPC2, MPDU1, MPEG1, MPO, MPP1, MRPL11, MRPL12, MRPL14, MRPL16, MRPL18, MRPL19, MRPL36, MRPL37, MRPL4, MRPL42, MRPL48, MRPL51, MRPL57, MRPS12, MRPS15, MRPS16, MRPS2, MRPS25, MRPS33, MRTO4, MS4A1, MS4A3, MS4A6A, MS4A7, MSH6, MSI2, MT-CO2, MT-CO3, MT-CYB, MT-ND1, MT-ND2, MT-ND3, MT-ND4, MT-ND5, MTHFD2, MTLN, MYB, MYC, MYCBP, MYDGF, MYL12A, MYL4, MYL6B, MZB1, MZT1, MZT2B, NAA38, NAA50, NACA, NAP1L1, NAP1L4, NARF, NASP, NBDY, NCOR2, NDUFA8, NDUFA9, NDUFAF3, NDUFB1, NDUFB4, NDUFB6, NDUFB8, NDUFB9, NDUFC2, NDUFS3, NDUFV1, NDUFV2, NFE2, NFIA, NHP2, NIBAN3, NKG7, NME1, NME2, NME4, NMI, NOB1, NOLC1, NONO, NOP16, NOP56, NOP58, NPC2, NPM1, NPM3, NPRL3, NREP, NUBP2, NUCB2, NUCKS1, NUCLEOLIN, NUDT1, NUP155, NUP37, NUSAP1, NUTF2, OAT, OAZ1, OFD1, OLA1, OSTC, P2RX1, P4HB, PA2G4, PABPC1, PAFAH1B3, PAICS, PARK7, PARP1, PAXX, PBX1, PCBD1, PCDH9, PCLAF, PCNA, PDCD4, PDCD5, PDHA1, PDIA4, PDIA6, PDLIM1, PDZD8, PEBP1, PFDN4, PFN1, PHACTR1, PHB1, PHB2, PHF20, PIGQ, PIM2, PKIG, PKLR, PLAC8, PLD4, PLEK, PLP2, PLPP5, PLTP, PM20D2, PMPCA, PNN, PNP, POLD2, POLR2E, POLR2H, POLR2I, POP7, POU2AF1, PPA1, PPIA, PPIB, PPM1K, PPOX, PPP1R14B, PRC1, PRDM1, PRDX1, PRDX2, PRDX3, PRDX4, PRDX6, PRF1, PRKACB, PRKDC, PRKRA, PRPF6, PRPS2, PRSS57, PRTN3, PSAP, PSIP1, PSMA1, PSMA3, PSMB1, PSMB5, PSMB7, PSMC2, PSMC3, PSMD12, PSMD2, PSMD6, PSMD8, PSMD9, PSMF1, PSMG1, PSMG4, PTCRA, PTMA, PTPRE, PTTG1, PYCARD, PYCR1, PYCR2, PYURF, QTRT1, RAB13, RABAC1, RACK1, RAD21, RAD23A, RAN, RANBP1, RASGRP3, RBBP4, RBBP7, RBM14, RBM3, RBMX, RCSD1, RDH11, RETN, REXO2, RFC5, RFESD, RGS2, RHAG, RHCE, RHD, RNASE2, RNASE6, RNASET2, RNF130, RNF24, RNF5, RNPS1, ROMO1, RPA1, RPA3, RPF1, RPF2, RPIA, RPL10, RPL10A, RPL11, RPL12, RPL13, RPL13A, RPL14, RPL15, RPL17, RPL18, RPL18A, RPL19, RPL21, RPL22, RPL22L1, RPL23, RPL23A, RPL24, RPL26, RPL27, RPL27A, RPL28, RPL29, RPL3, RPL30, RPL31, RPL32, RPL34, RPL35, RPL35A, RPL36, RPL36A, RPL37, RPL37A, RPL38, RPL39, RPL4, RPL41, RPL5, RPL6, RPL7, RPL7A, RPL8, RPL9, RPLP0, RPLP1, RPLP2, RPN1, RPN2, RPS10, RPS11, RPS12, RPS13, RPS14, RPS15, RPS15A, RPS16, RPS17, RPS18, RPS19, RPS2, RPS20, RPS21, RPS23, RPS24, RPS25, RPS26, RPS27, RPS27A, RPS28, RPS29, RPS3, RPS3A, RPS4X, RPS5, RPS6, RPS7, RPS8, RPS9, RPSA, RPUSD3, RRM1, RRM2, RRP15, RSL1D1, RSL24D1, RSU1, RTF1, RTF2, RTN3, RUNX1, RUNX2, RUVBL2, S100A10, S100A11, S100A12, S100A4, S100A6, S100A8, S100A9, SAMM50, SAT1, SCCPDH, SDF2L1, SEC11C, SEC61B, SEC61G, SELENBP1, SELENOK, SELENOM, SELENOS, SELL, SEPTIN6, SERBP1, SERPINA1, SERPINB1, SERPINF1, SET, SF3B6, SFT2D1, SFXN4, SH3BGRL3, SIL1, SINHCAF, SLAMF7, SLC15A4, SLC25A11, SLC25A3, SLC25A37, SLC25A39, SLC25A5, SLC25A6, SLC29A1, SLC2A1, SLC38A5, SLC39A4, SLC40A1, SLC43A1, SLC43A3, SLC4A1, SLIRP, SMARCA2, SMC2, SMC3, SMC4, SMIM1, SMIM14, SMIM24, SMIM5, SMPD3, SMS, SNCA, SND1, SNRNP25, SNRNP40, SNRNP70, SNRPA, SNRPB, SNRPC, SNRPD1, SNRPE, SNRPF, SNRPG, SNRPN, SNU13, SNX3, SNX5, SORD, SOX4, SPART, SPATS2, SPC24, SPCS1, SPCS2, SPCS3, SPIB, SPINK2, SPINT2, SPN, SPON2, SPTA1, SRGN, SRI, SRP14, SRP72, SRP9, SRPRB, SRRM1, SRSF10, SRSF2, SRSF3, SRSF6, SRSF7, SSB, SSBP2, SSR3, SSR4, SSRP1, ST13, ST6GALNAC4, STMN1, STOM, STOML2, STRAP, STT3B, STX7, STXBP2, SUB1, SUMO2, SUMO3, SUPT16H, SYNCRIP, SYNGR1, SYPL1, TAF1D, TAF7, TAF9, TAGLN2, TAL1, TALDO1, TCEA1, TCEAL4, TCF4, TCL1A, TCP1, TENT5C, TFB2M, TFDP1, TFDP2, TFR2, TFRC, THOC3, THOC7, TIFA, TIMM13, TIMP1, TK1, TKT, TLCD4, TMA16, TMED10, TMED2, TMED3, TMED9, TMEM141, TMEM14B, TMEM14C, TMEM256, TMPO, TMSB10, TMSB4X, TNFRSF13B, TNFRSF17, TOMM22, TOP1, TOP2A, TP53, TPD52, TPGS2, TPI1, TPM1, TPM2, TPT1, TRAM1, TRIM10, TRMT112, TSC22D1, TSPO, TSPO2, TUBA1B, TUBA1C, TUBB, TUBB2A, TUBB4B, TUBG1, TUFM, TXN, TXNDC15, TXNL1, TYMS, TYROBP, UBAC1, UBAP2L, UBB, UBE2C, UBE2G2, UBE2J1, UBE2T, UCP2, UFC1, UGCG, UGP2, UHRF1, UNC13D, UNG, UQCC2, UQCRC2, UQCRH, UQCRQ, UROD, UROS, USP22, VAMP8, VBP1, VCAN, VCP, VDAC1, VDAC2, VDAC3, VPREB1, VPREB3, VRK1, WASF2, WDR18, WDR43, WDR6, XBP1, XRCC5, XTBD1, YBX1, YBX3, YIF1B, YTHDF2, YWHAE, YWHAQ, ZC3H15, ZCCHC10, ZCCHC7, ZCRB1, ZFAND1, ZFP36, ZNF22, ZNF428, ZNG1A, ZWINT

Column: 12943_2022_1648_MOESM9_ESM.xlsx-markers_ROC_pos-Marker
Caption: specific markers were also identified between different malignant cell clusters (Fig. 2G, Supplementary Table **4**)  Additional file 9: Supplementary Table 4. Specific marker genes of malignant plasma cell subclones in NDMM and RRMM patients. NDMM, newly diagnosed multiple myeloma; RRMM, relapsed and/or refractory MM
Genes (598): A1BG, ABI3, ACSL1, ACSL6, ACTB, ACTG1, ADA, ADAP2, ADD2, ADGRE2, AHNAK, AHSP, AIF1, ALAS2, ANK1, ANKRD39, ANP32B, ANP32E, ANXA1, APOBEC3A, ARHGAP11A, ARL4A, ARL4C, ARL6IP1, ASF1B, ASPM, ATAD2, ATAD5, ATP10B, AURKA, BASP1, BCL2A1, BEX2, BIRC5, BLVRB, BNIP3L, BPGM, BUB1, C12orf75, C1QA, C1orf162, C21orf58, C5AR1, CA1, CA2, CACYBP, CALHM6, CALM2, CAT, CCDC144A, CCDC34, CCL3, CCL4, CCL5, CCNA2, CCNB1, CCNB2, CCND2, CCT2, CCT3, CCT5, CCT6A, CD14, CD2, CD247, CD300E, CD320, CD36, CD37, CD3D, CD3E, CD3G, CD52, CD68, CD69, CD7, CD74, CD79A, CD8B, CD8B2, CD96, CD99, CDC20, CDCA2, CDCA3, CDCA4, CDCA5, CDK1, CDKN1A, CDKN1C, CDKN3, CENPE, CENPF, CENPH, CENPL, CENPN, CENPW, CEP55, CFD, CFP, CHAF1A, CHI3L2, CIBAR2, CKAP2, CKAP2L, CKS1B, CKS2, CLEC12A, CLEC2D, CLEC7A, CLIC3, CLSPN, CMAS, CMC1, CMSS1, CORO1A, COTL1, CPPED1, CPVL, CRIP1, CSF1R, CSF3R, CST3, CST7, CSTA, CTHRC1, CTNNAL1, CTSS, CTSW, CYBB, CYBRD1, CYC1, DDIT4, DDX21, DDX39A, DDX60L, DEK, DEPDC1, DERL3, DHFR, DHRS13, DHRS9, DLGAP5, DMTN, DNAJA4, DNAJB9, DNAJC9, DNMT1, DOK2, DPEP1, DTYMK, DUSP1, DUSP6, DUT, EEF1B2, EEF2, EGR1, EIF1AY, EIF4B, EIF4EBP1, EMP3, ENO1, EPB42, EPOR, ERMAP, ERN1, ESCO2, ETS1, ETS2, EVL, EZH2, EZR, FABP5, FAM111A, FAM111B, FAM133A, FBL, FBXO5, FBXO7, FCER1G, FCGR1A, FCGR3A, FCGRT, FCN1, FCRL2, FCRL5, FECH, FGFBP2, FGFR3, FGL2, FGR, FKBP4, FOS, FOSB, FPR1, FRZB, FTH1, FTL, FUCA2, FYB1, GADD45A, GAPDH, GATA1, GBP1, GBP2, GBP4, GFI1B, GGH, GIMAP4, GIMAP7, GLCCI1, GLIPR1, GLRX5, GLUL, GMNN, GMPR, GPATCH4, GPR160, GPR65, GSTP1, GTSE1, GYPA, GYPB, GYPC, GZMA, GZMB, GZMH, GZMK, H1-10, H1-2, H1-3, H1-4, H1-5, H2AC12, H2AC14, H2AC17, H2AC20, H2AC6, H2AX, H2AZ1, H2AZ2, H4C3, HBA1, HBA2, HBB, HBD, HBM, HBQ1, HCK, HCST, HDGF, HEBP1, HEMGN, HERPUD1, HK1, HLA-A, HLA-DMA, HLA-DMB, HLA-DOB, HLA-DPA1, HLA-DPB1, HLA-DQA1, HLA-DQA2, HLA-DQB1, HLA-DRA, HLA-DRB1, HLA-DRB5, HMBS, HMGA1, HMGB1, HMGB2, HMGN2, HMMR, HMOX1, HNRNPA1, HNRNPAB, HSP90AA1, HSP90AB1, HSP90B1, HSPA5, HSPA8, HSPB1, HSPD1, HSPE1, ICAM3, ID2, IFI30, IFI44L, IFITM1, IFITM2, IFITM3, IGLL5, IGSF6, IL1B, IL2RG, IL32, IL5RA, IMPDH2, ITGB2, ITGB7, JAML, JCHAIN, JPT1, JSRP1, JUN, JUNB, KCNH2, KCNS3, KCTD12, KIF14, KIF20B, KIF23, KLF1, KLF6, KLRD1, KNL1, KPNA2, LAPTM5, LBR, LCK, LCP1, LDHA, LDHB, LGALS1, LGALS9, LILRA1, LILRA5, LILRB1, LILRB2, LILRB4, LIMD2, LMNA, LMNB1, LMO2, LRP1, LRR1, LRRC25, LRRC26, LST1, LY6E, LY96, LYL1, LYST, LYZ, MAD2L1, MAF, MAFB, MAN1A1, MBOAT2, MBP, MDK, MGST1, MGST3, MIMS2, MINDY3, MINPP1, MKI67, MND1, MNDA, MPEG1, MPP1, MRPL12, MS4A4A, MS4A6A, MS4A7, MT-ATP6, MT-ND6, MT2A, MTSS1, MXD3, MYBL2, MYC, MYL4, MYO1F, MYO1G, NACA, NAP1L1, NARF, NCAPD3, NCAPG, NCF2, NCOA4, NCOR2, NDC80, NDUFV2, NEB, NEK2, NFE2, NFIX, NFKBIA, NKG7, NOLC1, NPM1, NSD2, NUCKS1, NUCLEOLIN, NUDT1, NUDT8, NUF2, NUSAP1, OAT, OSBP2, PA2G4, PAICS, PAIP2B, PARP1, PBK, PBXIP1, PCLAF, PECAM1, PFDN2, PHF19, PILRA, PIM1, PIM2, PIM3, PLAAT2, PLAAT4, PLAC8, PLAUR, PLEK, PLK1, PLP2, POLD2, PPA1, PPP1R14B, PRDX2, PRF1, PRKAR2B, PRKDC, PTMA, PTP4A3, PTPN7, PTPRC, PTPRE, PTTG1, PYHIN1, QPCT, RAB31, RAB32, RACK1, RAD21, RAN, RANBP1, RETN, RFESD, RGS1, RGS16, RGS18, RHAG, RHCE, RHOB, RIPOR2, RNF130, RPA3, RPIA, RPL10A, RPL13A, RPL18, RPL18A, RPL19, RPL23, RPL26, RPL28, RPL3, RPL36, RPL4, RPL6, RPL7, RPL7A, RPLP0, RPS11, RPS12, RPS13, RPS16, RPS19, RPS2, RPS23, RPS5, RPSA, RRM2, S100A10, S100A11, S100A4, S100A6, S100A8, S100A9, SAMD3, SAMHD1, SAT1, SCIMP, SELENBP1, SELENOM, SERBP1, SERPINA1, SERPINB1, SET, SGO1, SGO2, SH2D1A, SHCBP1, SIGLEC10, SIRPG, SKA2, SLA, SLC11A1, SLC25A3, SLC25A37, SLC25A39, SLC25A5, SLC2A1, SLC4A1, SLC8A1, SMC1A, SMC2, SMC4, SMIM1, SMIM5, SNCA, SNRPD1, SNRPE, SNRPF, SOCS3, SPAG4, SPC25, SPI1, SPINT2, SPON2, SPTA1, SPTBN1, SQLE, SRM, SRSF7, SSR4, SSRP1, STAT1, STMN1, STOM, STRADB, SYNE2, TACC3, TAGLN2, TANGO2, TCF7L2, TESC, TFDP1, TFDP2, TFR2, TFRC, TIMP1, TK1, TMC6, TMEM106C, TMEM14B, TMEM176A, TMEM176B, TMOD1, TMPO, TMSB4X, TNFAIP2, TNFRSF13B, TNFRSF17, TNFSF10, TNFSF13B, TOP2A, TPI1, TPM1, TPX2, TRIM10, TRIM58, TROAP, TUBA1A, TUBA1B, TUBA1C, TUBB, TUBB4B, TUBG1, TYMS, TYROBP, UBAC1, UBALD2, UBE2C, UBE2S, UBE2T, UCHL1, UCP2, UROD, VAMP5, VCAN, VIM, WARS1, WDR43, YBX1, YBX3, YWHAH, ZEB2, ZFP36L1, ZWINT

Column: 12943_2022_1648_MOESM11_ESM.xlsx-Sheet1-Marker
Caption: in a large-scale clinical cohort of 9574 patients with 24 independent datasets (Supplementary Table **6**)  Additional file 11: Supplementary Table 6. Characterization of specific marker genes for type I and type IX malignant progenitors
Genes (41): AHSP, ALAS2, BLVRB, BNIP3L, CA1, CA2, CAT, CENPF, CKS1B, EIF1AY, FECH, GYPA, GYPB, GYPC, H1-2, H1-3, H1-4, H2AC20, H4C3, HBA1, HBA2, HBB, HBD, HBM, HEMGN, HMBS, HMGB2, KLF1, MGST3, MKI67, PCLAF, PRDX2, SLC25A37, SLC25A39, SLC4A1, SNCA, STMN1, TOP2A, TUBA1B, TUBB, UROD

Column: 12943_2022_1648_MOESM7_ESM.xlsx-Sheet1-Gene
Caption: For control donor BM cells, we used the SingleR package in R [**2**]  Additional file 7: Supplementary Table 2. The known marker genes used for annotating cell clusters
Genes (1126): A1BG, AASDHPPT, ABCB10, ABCF1, ABHD14B, ABHD5, ACADM, ACADVL, ACD, ACP1, ACTB, ACTG1, ACTL6A, ADA, ADD2, ADI1, ADSL, AFMID, AHCY, AHSP, AIF1, AK1, AKAP9, AKR1A1, ALAD, ALAS2, ALDH1A1, ALG8, ALOX5AP, AMD1, AMMECR1, ANK1, ANKRD28, ANP32B, ANP32E, AP2A1, AP2M1, APEX1, APOC1, APP, AQP1, ARF4, ARHGDIB, ARHGEF2, ARL2, ARL6IP1, ARMH1, ARPC1B, ARPP21, ARSA, ARV1, ATOX1, ATP5F1A, ATP5F1B, ATP5F1C, ATP5F1E, ATP5IF1, ATP5MC1, ATP5MC2, ATP5MC3, ATP5ME, ATP5MJ, ATP5PF, AZU1, B2M, B4GALT1, BANF1, BANK1, BCAP29, BCL11A, BEX3, BEX4, BIRC5, BLVRB, BOLA3, BRI3BP, BSDC1, BSG, BTF3, BZW2, C11orf58, C12orf57, C12orf75, C1QBP, C1QTNF4, C1orf162, CA1, CA2, CACYBP, CALM2, CALR, CALU, CANX, CAPG, CAPN1, CARHSP1, CAST, CAT, CBR1, CBX5, CCDC28B, CCDC34, CCDC50, CCDC88A, CCL4, CCL5, CCNA2, CCNB1, CCNB1IP1, CCNB2, CCND2, CCNG1, CCT2, CCT3, CCT4, CCT5, CCT6A, CCT7, CCT8, CD14, CD164, CD24, CD247, CD27, CD34, CD36, CD37, CD38, CD3D, CD3E, CD3G, CD4, CD52, CD59, CD68, CD69, CD7, CD72, CD74, CD79A, CD79B, CD82, CD84, CD9, CDC123, CDC20, CDC27, CDCA4, CDCA7, CDK1, CDK2AP1, CDK4, CDK6, CDKN3, CEBPZ, CENPF, CENPH, CENPK, CENPM, CENPN, CENPU, CENPW, CENPX, CEP57, CETN2, CFL1, CFP, CHAC2, CHCHD1, CHCHD2, CHCHD3, CHD4, CIRBP, CISD2, CKAP2, CKS1B, CKS2, CLEC12A, CLEC4C, CLIC3, CLNS1A, CLSPN, CLTA, CMAS, CMC1, CMPK1, CMSS1, CMTM8, CNPY2, CNPY3, CNRIP1, COA4, COMMD6, COPE, COPS3, COPS5, COTL1, COX20, COX5A, CPA3, CPOX, CPSF6, CSDE1, CST3, CST7, CSTA, CSTB, CTNNBL1, CTSC, CTSE, CTSG, CTSS, CTSW, CUTA, CXCL8, CXCR4, CYB561A3, CYBB, CYTH4, CYTL1, DAAM1, DAD1, DARS1, DBNL, DCAF11, DCK, DCTPP1, DDOST, DDX1, DDX21, DDX39A, DEK, DENR, DERL3, DHFR, DHX15, DKC1, DLGAP5, DMTN, DNAJA4, DNAJB11, DNAJB9, DNAJC19, DNAJC3, DNAJC8, DNAJC9, DNM1L, DNMT1, DNPH1, DNTT, DPM2, DPM3, DTYMK, DUSP1, DUSP23, DUSP6, DUT, DYNC2I2, DYNLL1, E2F4, EAF2, EBF1, EBNA1BP2, ECH1, ECHS1, ECI2, ECSIT, EEF1A1, EEF1B2, EEF1E1, EEF1G, EEF2, EGFL7, EID1, EIF1AX, EIF3A, EIF3D, EIF3E, EIF3F, EIF3J, EIF3L, EIF3M, EIF4B, EIF4E, EIF4EBP1, EIF4H, EIF5A, EIF6, ELANE, ELL2, ENO1, ENSA, EPB42, EPOR, ERGIC3, ERH, ERLEC1, ERP29, ESD, ETF1, ETFA, EWSR1, FABP5, FADS2, FAH, FAM3C, FANCF, FBL, FBXO7, FCER1A, FCER1G, FCGRT, FCN1, FCRL5, FCRLA, FDFT1, FDPS, FECH, FEN1, FES, FEZ2, FGFBP2, FGL2, FHL2, FIBP, FKBP11, FKBP2, FKBP3, FMC1, FOS, FOXP1, FTH1, FTL, FUS, FXN, G3BP1, GABARAP, GADD45GIP1, GAPDH, GAPT, GATA1, GBE1, GFI1B, GFUS, GGCT, GHITM, GINS2, GLO1, GLRX, GLRX5, GLUL, GMCL1, GMNN, GMPPB, GNA15, GNAS, GNG7, GNL2, GNL3, GNLY, GOLIM4, GON7, GORASP2, GOT2, GPR183, GRHPR, GRN, GSN, GSTP1, GTF2A2, GTF3C6, GUSB, GYPA, GYPB, GYPC, GYPE, GZMA, GZMB, GZMH, GZMM, H1-0, H1-2, H2AZ1, H2AZ2, H3-3A, H3-3B, H4C3, HACD1, HADHA, HAGH, HAT1, HAX1, HBA1, HBA2, HBB, HBD, HBM, HBQ1, HCST, HDAC2, HDGF, HDLBP, HEBP1, HEMGN, HERPUD1, HIGD1A, HINT1, HK1, HLA-A, HLA-B, HLA-C, HLA-DMA, HLA-DPA1, HLA-DPB1, HLA-DQA1, HLA-DQA2, HLA-DQB1, HLA-DRA, HLA-DRB1, HLA-DRB5, HM13, HMBS, HMGA1, HMGB1, HMGB2, HMGB3, HMGN1, HMGN2, HMGN3, HMGN5, HNRNPA0, HNRNPA1, HNRNPA1L3, HNRNPA2B1, HNRNPA3, HNRNPAB, HNRNPD, HNRNPK, HNRNPM, HNRNPR, HOPX, HPRT1, HSD17B10, HSD17B8, HSP90AA1, HSP90AB1, HSP90B1, HSPA5, HSPA8, HSPA9, HSPB1, HSPD1, HSPE1, HTRA2, ICAM4, IDH2, IFI27, IFI30, IFITM1, IFITM2, IFITM3, IFT25, IGLL1, IGLL5, IL32, IL3RA, IL7R, ILF2, ILF3, IMPDH2, INKA1, IRF7, IRF8, ISG20, ISOC2, ISYNA1, ITGA2B, ITGB3BP, ITM2C, JAML, JCHAIN, KARS1, KCNH2, KDELR1, KDELR2, KEL, KHDRBS1, KIF20B, KIF22, KLF1, KLHDC3, KLRD1, KLRF1, KPNA2, KRTCAP2, LAGE3, LAIR1, LAPTM5, LARP1, LARS1, LAT2, LBR, LDHA, LDHB, LEPROT, LGALS1, LGALS2, LILRA4, LILRB4, LMAN1, LMAN2, LRPPRC, LRRC75A, LSM2, LSM3, LSM5, LSM7, LSP1, LST1, LTB, LUC7L3, LXN, LY96, LYPLA1, LYRM4, LYZ, MACROH2A1, MAD2L1, MAD2L2, MANF, MAP1A, MAPKAPK2, MAT2A, MCM3, MCM4, MCM5, MCM7, MDH2, MDK, MDM4, MEF2C, MEI1, MEST, METAP2, METTL26, MGST1, MGST3, MIF, MIMS2, MINPP1, MKI67, MLF2, MLLT3, MNDA, MORF4L2, MPC2, MPDU1, MPEG1, MPO, MPP1, MRPL11, MRPL12, MRPL14, MRPL16, MRPL18, MRPL19, MRPL36, MRPL37, MRPL4, MRPL42, MRPL48, MRPL51, MRPL57, MRPS12, MRPS15, MRPS16, MRPS2, MRPS25, MRPS33, MRTO4, MS4A1, MS4A3, MS4A6A, MS4A7, MSH6, MSI2, MT-CO2, MT-CO3, MT-CYB, MT-ND1, MT-ND2, MT-ND3, MT-ND4, MT-ND5, MTHFD2, MTLN, MYB, MYC, MYCBP, MYDGF, MYL12A, MYL4, MYL6B, MZB1, MZT1, MZT2B, NAA38, NAA50, NACA, NAP1L1, NAP1L4, NARF, NASP, NBDY, NCOR2, NDUFA8, NDUFA9, NDUFAF3, NDUFB1, NDUFB4, NDUFB6, NDUFB8, NDUFB9, NDUFC2, NDUFS3, NDUFV1, NDUFV2, NFE2, NFIA, NHP2, NIBAN3, NKG7, NME1, NME2, NME4, NMI, NOB1, NOLC1, NONO, NOP16, NOP56, NOP58, NPC2, NPM1, NPM3, NPRL3, NREP, NUBP2, NUCB2, NUCKS1, NUCLEOLIN, NUDT1, NUP155, NUP37, NUSAP1, NUTF2, OAT, OAZ1, OFD1, OLA1, OSTC, P2RX1, P4HB, PA2G4, PABPC1, PAFAH1B3, PAICS, PARK7, PARP1, PAXX, PBX1, PCBD1, PCDH9, PCLAF, PCNA, PDCD4, PDCD5, PDHA1, PDIA4, PDIA6, PDLIM1, PDZD8, PEBP1, PFDN4, PFN1, PHACTR1, PHB1, PHB2, PHF20, PIGQ, PIM2, PKIG, PKLR, PLAC8, PLD4, PLEK, PLP2, PLPP5, PLTP, PM20D2, PMPCA, PNN, PNP, POLD2, POLR2E, POLR2H, POLR2I, POP7, POU2AF1, PPA1, PPIA, PPIB, PPM1K, PPOX, PPP1R14B, PRC1, PRDM1, PRDX1, PRDX2, PRDX3, PRDX4, PRDX6, PRF1, PRKACB, PRKDC, PRKRA, PRPF6, PRPS2, PRSS57, PRTN3, PSAP, PSIP1, PSMA1, PSMA3, PSMB1, PSMB5, PSMB7, PSMC2, PSMC3, PSMD12, PSMD2, PSMD6, PSMD8, PSMD9, PSMF1, PSMG1, PSMG4, PTCRA, PTMA, PTPRE, PTTG1, PYCARD, PYCR1, PYCR2, PYURF, QTRT1, RAB13, RABAC1, RACK1, RAD21, RAD23A, RAN, RANBP1, RASGRP3, RBBP4, RBBP7, RBM14, RBM3, RBMX, RCSD1, RDH11, RETN, REXO2, RFC5, RFESD, RGS2, RHAG, RHCE, RHD, RNASE2, RNASE6, RNASET2, RNF130, RNF24, RNF5, RNPS1, ROMO1, RPA1, RPA3, RPF1, RPF2, RPIA, RPL10, RPL10A, RPL11, RPL12, RPL13, RPL13A, RPL14, RPL15, RPL17, RPL18, RPL18A, RPL19, RPL21, RPL22, RPL22L1, RPL23, RPL23A, RPL24, RPL26, RPL27, RPL27A, RPL28, RPL29, RPL3, RPL30, RPL31, RPL32, RPL34, RPL35, RPL35A, RPL36, RPL36A, RPL37, RPL37A, RPL38, RPL39, RPL4, RPL41, RPL5, RPL6, RPL7, RPL7A, RPL8, RPL9, RPLP0, RPLP1, RPLP2, RPN1, RPN2, RPS10, RPS11, RPS12, RPS13, RPS14, RPS15, RPS15A, RPS16, RPS17, RPS18, RPS19, RPS2, RPS20, RPS21, RPS23, RPS24, RPS25, RPS26, RPS27, RPS27A, RPS28, RPS29, RPS3, RPS3A, RPS4X, RPS5, RPS6, RPS7, RPS8, RPS9, RPSA, RPUSD3, RRM1, RRM2, RRP15, RSL1D1, RSL24D1, RSU1, RTF1, RTF2, RTN3, RUNX1, RUNX2, RUVBL2, S100A10, S100A11, S100A12, S100A4, S100A6, S100A8, S100A9, SAMM50, SAT1, SCCPDH, SDF2L1, SEC11C, SEC61B, SEC61G, SELENBP1, SELENOK, SELENOM, SELENOS, SELL, SERBP1, SERPINA1, SERPINB1, SERPINF1, SET, SF3B6, SFT2D1, SFXN4, SH3BGRL3, SIL1, SINHCAF, SLAMF7, SLC15A4, SLC25A11, SLC25A3, SLC25A37, SLC25A39, SLC25A5, SLC25A6, SLC29A1, SLC2A1, SLC38A5, SLC39A4, SLC40A1, SLC43A1, SLC43A3, SLC4A1, SLIRP, SMARCA2, SMC2, SMC3, SMC4, SMIM1, SMIM14, SMIM24, SMIM5, SMPD3, SMS, SNCA, SND1, SNRNP25, SNRNP40, SNRNP70, SNRPA, SNRPB, SNRPC, SNRPD1, SNRPE, SNRPF, SNRPG, SNRPN, SNU13, SNX3, SNX5, SORD, SOX4, SPART, SPATS2, SPC24, SPCS1, SPCS2, SPCS3, SPIB, SPINK2, SPINT2, SPN, SPON2, SPTA1, SRGN, SRI, SRP14, SRP72, SRP9, SRPRB, SRRM1, SRSF10, SRSF2, SRSF3, SRSF6, SRSF7, SSB, SSBP2, SSR3, SSR4, SSRP1, ST13, ST6GALNAC4, STMN1, STOM, STOML2, STRAP, STT3B, STX7, STXBP2, SUB1, SUMO2, SUMO3, SUPT16H, SYNCRIP, SYNGR1, SYPL1, TAF1D, TAF7, TAF9, TAGLN2, TAL1, TALDO1, TCEA1, TCEAL4, TCF4, TCL1A, TCP1, TENT5C, TFB2M, TFDP1, TFDP2, TFR2, TFRC, THOC3, THOC7, TIFA, TIMM13, TIMP1, TK1, TKT, TLCD4, TMA16, TMED10, TMED2, TMED3, TMED9, TMEM141, TMEM14B, TMEM14C, TMEM256, TMPO, TMSB10, TMSB4X, TNFRSF13B, TNFRSF17, TOMM22, TOP1, TOP2A, TP53, TPD52, TPGS2, TPI1, TPM1, TPM2, TPT1, TRAM1, TRIM10, TRMT112, TSC22D1, TSPO, TSPO2, TUBA1B, TUBA1C, TUBB, TUBB2A, TUBB4B, TUBG1, TUFM, TXN, TXNDC15, TXNL1, TYMS, TYROBP, UBAC1, UBAP2L, UBB, UBE2C, UBE2G2, UBE2J1, UBE2T, UCP2, UFC1, UGCG, UGP2, UHRF1, UNC13D, UNG, UQCC2, UQCRC2, UQCRH, UQCRQ, UROD, UROS, USP22, VAMP8, VBP1, VCAN, VCP, VDAC1, VDAC2, VDAC3, VPREB1, VPREB3, VRK1, WASF2, WDR18, WDR43, WDR6, XBP1, XRCC5, XTBD1, YBX1, YBX3, YIF1B, YTHDF2, YWHAE, YWHAQ, ZC3H15, ZCCHC10, ZCCHC7, ZCRB1, ZFAND1, ZFP36, ZNF22, ZNF428, ZNG1A, ZWINT
